Paper: PMC9212797
Gene lists read by software from the paper's tables and supplementary files (Rummagene). Names were converted to human gene symbols, whatever the organism studied; row order is not kept.

Column: ccid-15-1109.nxml--Genes
Caption: NC group, the top 6 up-regulated genes in the hypoxia group are listed in **Table 2**  Top Six Up-Regulated GenesOSCARBIRC7HBA1SFNGOLT1ABEX2
Genes (5): BEX2 HBA1 SFN OSCAR BIRC7

Column: ccid-15-1109.nxml--Symbol
Caption: NC group, the top 6 up-regulated genes in the hypoxia group are listed in **Table 2**  Top Six Up-Regulated GenesOSCARBIRC7HBA1SFNGOLT1ABEX2
Genes (6): GOLT1A BIRC7 BEX2 OSCAR HBA1 SFN
